Paper: PMC10192322
Gene lists read by software from the paper's tables and supplementary files (Rummagene). Names were converted to human gene symbols, whatever the organism studied; row order is not kept.

Column: 41467_2023_38521_MOESM5_ESM.xlsx-Supp_Data_14-Unnamed_3
Caption: reads and short Illumina reads to assemble the genome of O. frankpressi24 (Supplementary Table **1**)  Supplementary Data 1–20
Genes (27): ANGPTL7 BPIFC CLEC4D CLEC4E CLEC4G COLEC12 FCN1 FGL1 FIBCD1 LGALS8 MRC1 NLRC3 NLRC5 NLRP1 NLRP12 NLRP3 NLRP6 PGLYRP3 PKD1 SCARB1 TLR2 TLR3 TLR4 TLR5 TLR7 TNC TNR

Column: 41467_2023_38521_MOESM5_ESM.xlsx-Supp_Data_20-Unnamed_1
Caption: reads and short Illumina reads to assemble the genome of O. frankpressi24 (Supplementary Table **1**)  Supplementary Data 1–20
Genes (100): ABRAXAS1 APEX1 ATM ATR ATRIP ATRX BABAM2 BARD1 BLM BRCA1 BRCA2 BRCC3 BRIP1 CCNH CDK7 CETN2 CUL4B DDB1 DDB2 EME1 ERCC1 ERCC2 ERCC3 ERCC4 ERCC5 FAAP100 FAAP24 FAN1 FANCA FANCB FANCC FANCD2 FANCD2OS FANCE FANCF FANCG FANCI FANCL FANCM FEN1 GTF2H5 HES1 HMGB1 LIG1 MBD4 MNAT1 MPG MRE11 MUS81 MUTYH NHEJ1 NTHL1 OGG1 PALB2 PARP1 PARP2 PCNA POLD3 POLE3 POLH POLI POLK POLN POLQ PRKDC RAD23B RAD50 RAD51 RAD51B RAD51C RAD51D RAD52 RBBP8 RBX1 REV1 REV3L RFC1 RMI1 RMI2 SEM1 SLX1A SLX4 SMUG1 SYCP3 TDG TELO2 TOP3A UBE2K UBE2T UIMC1 UNG URB1 USP1 WDR48 XPA XPC XRCC1 XRCC2 XRCC3 XRCC4
